Paper: PMC5851439
Gene lists read by software from the paper's tables and supplementary files (Rummagene). Names were converted to human gene symbols, whatever the organism studied; row order is not kept.

Column: v1.xml-Table_2-Gene
Genes (8): ZBTB20 ROBO1 PAIP2B B4GALT4 LRRC15 SLIT3 RAB6B UPK1B
